Paper: PMC13572222
Gene lists read by software from the paper's tables and supplementary files (Rummagene). Names were converted to human gene symbols, whatever the organism studied; row order is not kept.

Column: Supplementaryfile1.docx-3-EMT_MARKER
Genes (15): MMP2, MMP3, SOX10, CDH1, TWIST1, TJP1, GSC, VIM, MMP9, FN1, SNAI2, SNAI1, CDH2, FOXC2, DSP

Column: Supplementaryfile1.docx-5-GENE
Genes (19): SFTPB, SELENBP1, NCAPG, TTK, CD81, SKA1, NAPSA, BUB1, CDCA5, TMEM125, SLC22A3, DEPDC1, C16orf89, CCNB1, KIF4A, CKAP2L, RILP, CCNA2, LMF1

Column: Supplementaryfile1.docx-6-GENE_Signor
Genes (9): STK11, FOXM1, EZH2, SQSTM1, PTK2, FOXO3, FOXO1, PDPK1, CDC25B

Column: Supplementaryfile1.docx-8-GENE; Supplementaryfile1.docx-9-GENE; Supplementaryfile1.docx-10-GENE
Genes (19): TMEM125, DEPDC1, SFTPB, SKA1, SELENBP1, CDCA5, CKAP2L, BUB1, NAPSA, CCNB1, TTK, RILP, SLC22A3, NCAPG, LMF1, MELK, CCNA2, CD81, C16orf89
